Paper: PMC8425158 (part 1 of 2)
Gene lists read by software from the paper's tables and supplementary files (Rummagene). Names were converted to human gene symbols, whatever the organism studied; row order is not kept.

Column: 13046_2021_2088_MOESM2_ESM.xlsx-up-regulated_gene-gene_id
Caption: MeRIP-Seq results validated the differentially explored m6A modification motif in the m6A-immunopurified RNA in A**2**  Additional file 2 The differentially enriched m6A-peaks of MeRIP-seq (|log2 fold change (FC)| ≥1, p<0.05)
Genes (1852): AASDH, AASS, ABCA5, ABCD3, ABCG1, ABHD10, ABHD18, ABRAXAS1, ACADSB, ACAP2, ACBD3, ACBD5, ACBD7, ACSL3, ACSL4, ACTR6, ACVR2A, ACVR2B, ADAM10, ADAM22, ADAM9, ADAMTS13, ADAT2, ADD2, ADD3, ADGRG6, ADGRL3, ADHFE1, AEBP2, AFF1, AFF4, AFTPH, AGA, AGAP5, AGAP9, AGGF1, AGL, AGO4, AGTPBP1, AHCTF1, AHI1, AK3, AK7, AKAP11, AKAP5, AKAP7, AKAP9, AKT3, ALCAM, ALDH1L2, ALG10B, ALG5, ALKBH8, ALMS1, ALPK1, ALX1, AMOT, ANAPC4, ANG, ANK2, ANKIB1, ANKRA2, ANKRD1, ANKRD12, ANKRD18B, ANKRD28, ANKRD29, ANKRD34B, ANKRD36, ANKRD36B, ANKRD49, ANKRD50, ANKRD6, ANKS1B, ANLN, ANP32E, ANXA1, AP1AR, AP1S2, AP3M1, AP5M1, APAF1, APC, APOL1, APOL6, APPBP2, APPL1, ARFGEF1, ARFGEF2, ARFGEF3, ARHGAP11A, ARHGAP11B, ARHGAP12, ARHGAP21, ARHGAP5, ARHGEF12, ARID2, ARID4A, ARID4B, ARL13B, ARL15, ARL5A, ARL5B, ARL6, ARRDC3, ARRDC4, ASAH2, ASCC3, ASH1L, ASPH, ASPM, ATAD1, ATAD2, ATAD2B, ATAD5, ATE1, ATF2, ATF7IP, ATG2B, ATG4C, ATG5, ATL2, ATM, ATOSA, ATOSB, ATP11B, ATP11C, ATP13A3, ATP1B2, ATP2B1, ATP6V1A, ATP6V1C1, ATP7A, ATP8A1, ATR, ATRX, ATXN3, ATXN7, AXL, AZI2, B3GNT5, B4GALT6, BACH1, BAG4, BAZ1A, BAZ2B, BBIP1, BBS10, BBS12, BBS7, BBS9, BBX, BCKDHB, BCLAF1, BCLAF3, BDH2, BDP1, BEND4, BICC1, BIRC2, BIRC3, BIRC6, BIVM, BKGD, BLM, BLOC1S6, BLTP1, BLTP3B, BLZF1, BMAL2, BMERB1, BMI1, BMP2K, BMPR1A, BMPR2, BNIP2, BNIP3L, BOD1L1, BORCS7, BPTF, BRCA1, BRD10, BRIP1, BRMS1L, BROX, BRWD1, BRWD3, BTAF1, BTN3A1, BTN3A3, BTNL9, C18orf32, C18orf54, C1GALT1, C1QTNF6, C1orf115, C21orf91, C2CD5, C2orf69, C4orf33, C5, C5AR1, C5orf15, C5orf34, C9orf72, CABP1, CACNA1I, CACNA2D1, CALCRL, CALD1, CALHM5, CAMSAP2, CAND1, CAPN7, CAPRIN2, CAPZA2, CARD8, CARNMT1, CASD1, CASP10, CASP8AP2, CATSPERG, CBR4, CBX3, CC2D2A, CCAR1, CCDC112, CCDC121, CCDC138, CCDC14, CCDC150, CCDC171, CCDC18, CCDC66, CCDC77, CCDC80, CCDC82, CCDC88A, CCDC91, CCNB3, CCNC, CCNE2, CCNG1, CCNG2, CCNH, CCNL1, CCNT2, CCP110, CCPG1, CCSER2, CD274, CD2AP, CD55, CDC37L1, CDC42BPA, CDC42EP3, CDC50A, CDC5L, CDC7, CDK1, CDK17, CDS1, CEBPZ, CENPC, CENPE, CENPF, CENPK, CENPU, CEP112, CEP120, CEP128, CEP135, CEP152, CEP170, CEP192, CEP290, CEP295, CEP350, CEP44, CEP55, CEP57, CEP57L1, CEP63, CEP70, CEP83, CEP85L, CEP97, CERT1, CETN3, CFAP97, CFH, CFL2, CFLAR, CGB7, CGGBP1, CGNL1, CHD1, CHD2, CHD6, CHD9, CHIC1, CHM, CHML, CHUK, CIART, CILK1, CIP2A, CIRSR, CKAP2L, CLCN3, CLDN12, CLGN, CLIP1, CLK1, CLK4, CLMN, CLOCK, CMTR2, CNOT6L, CNTLN, CNTRL, COBLL1, COG3, COG6, COL11A1, COL4A5, COL5A1, COLEC12, COPB1, COPS2, CP, CPAP, CPD, CPEB3, CPEB4, CPLANE1, CPNE8, CREBZF, CRYBG3, CRYZ, CSAD, CSE1L, CSGALNACT2, CSNK1G3, CSPP1, CTBS, CTDSPL2, CTNNAL1, CTSK, CTSO, CUL2, CUL4B, CUL5, CWC22, CWC27, CWF19L2, CXADR, CXCL11, CYB5B, CYBRD1, CYP1B1, DAAM1, DAZAP2, DBF4, DBT, DCAF17, DCBLD2, DCLRE1A, DCLRE1C, DCP2, DCPH1, DCUN1D1, DCUN1D4, DDHD1, DDIAS, DDR2, DDX46, DDX60, DDX60L, DEK, DENND11, DENND1B, DENND2C, DENND4A, DENND4C, DENND5B, DEPDC1, DEPDC7, DGKH, DHFR2, DHX29, DHX36, DHX40, DIAPH2, DIAPH3, DICER1, DIPK1A, DIS3, DLD, DLGAP5, DLX1, DLX6, DMRTA1, DMTF1, DMXL1, DMXL2, DNA2, DNAAF4, DNAH14, DNAJB14, DNAJB4, DNAJB5, DNAJC10, DNAJC13, DNAJC21, DNAJC24, DNAJC27, DNAJC3, DNM1L, DNTTIP2, DOCK11, DOCK3, DOP1A, DPP8, DPY19L1, DPY19L3, DPY19L4, DRC9, DSE, DSG2, DSP, DST, DUSP19, DYNC2H1, DYNC2LI1, DYNLT3, DZIP1, DZIP3, ECHDC1, ECT2, EDEM3, EEA1, EEF1AKMT2, EEF1AKMT3, EEIG2, EFCAB7, EFEMP2, EHBP1, EID3, EIF2A, EIF2AK2, EIF2AK3, EIF4A2, EIF4G3, EIF5A2, EIF5B, ELK4, ELMOD2, ELOVL2, ELOVL6, ELOVL7, EMB, EMC2, EML4, EML5, EML6, ENC1, EOGT, EPB41L5, EPC2, EPHA5, EPS15, EPS8, ERAP2, ERBIN, ERCC5, ERCC6L, ERCC6L2, ERGIC2, ERI2, ERLEC1, ERO1A, ERO1B, ERV3-1, ESCO1, ESCO2, ESF1, ETAA1, ETFBKMT, ETFRF1, ETNK1, ETV1, EVI5, EXOC1, EXOC5, EXOC6, EXOC8, EXPH5, EXTL2, F2R, F3, FAM111A, FAM135A, FAM13B, FAM151B, FAM161A, FAM169A, FAM171B, FAM184A, FAM199X, FAM217B, FAM227A, FAM76B, FAM8A1, FAM91A1, FANCM, FAR1, FAS, FASTKD1, FASTKD2, FAT1, FAT4, FAXDC2, FBLN7, FBXL2, FBXL3, FBXL4, FBXL5, FBXO3, FBXO30, FBXO43, FCHO2, FEM1C, FER, FGD6, FGF2, FGFR1OP2, FHIP2A, FIBIN, FIG4, FILIP1, FKBP11, FKBP14, FKTN, FLG, FLRT2, FMNL2, FMO5, FMR1, FNBP1L, FNBP4, FNDC3A, FNIP1, FOLH1, FOXL2NB, FOXN2, FOXP2, FPGT, FRA10AC1, FRRS1, FRS2, FRYL, FSBP, FSTL1, FUNDC1, FUT8, FXR1, FXYD6, FYTTD1, FZD3, FZD6, G2E3, GAB1, GAB2, GABARAPL1, GABBR1, GABPA, GALNT1, GALNT7, GAS2L3, GASK1B, GATM, GBP2, GBP3, GCC2, GCFC2, GCNT2, GCNT4, GDPD1, GEN1, GGH, GGPS1, GHR, GIPR, GK5, GKAP1, GLCCI1, GLCE, GLS, GLT8D2, GMCL1, GMFB, GNA13, GNAI1, GNAQ, GNB4, GNG12, GNPDA2, GNPTAB, GOLGA4, GOLGA5, GOLGA6L7, GOLGA6L9, GOLGA8A, GOLGA8B, GOLGA8J, GOLGA8M, GOLGB1, GOLIM4, GOLM2, GOPC, GP1BA, GPATCH2, GPATCH2L, GPBP1, GPC3, GPC5, GPR155, GPR160, GPR180, GPSM2, GPX8, GRAMD1C, GSAP, GSKIP, GTF2A1, GULP1, GXYLT1, H2BC15, HACE1, HAT1, HAUS3, HAUS6, HBP1, HCFC2, HDX, HEATR5A, HECA, HECTD1, HECTD2, HELB, HELLS, HELQ, HELZ, HERC4, HERC5, HES7, HGF, HIF1A, HINT3, HIPK3, HIVEP1, HIVEP2, HJURP, HLA-DMA, HLA-DMB, HLTF, HMBOX1, HMGA2, HMGCS1, HMGN5, HMMR, HOOK3, HPF1, HPS3, HS2ST1, HSF2, HSP90B1, HSPA13, HSPA1A, HSPA4L, HYCC1, HYCC2, IBTK, ICA1L, ICE1, ICE2, IDI1, IFIH1, IFIT2, IFT57, IFT70B, IFT80, IFT81, IFT88, IFTAP, IGDCC4, IKBIP, IKZF5, IL6ST, IMPA1, IMPACT, ING3, INO80D, INTS2, INTS6, INTS6L, INTS8, INTU, IPMK, IRAK4, IREB2, ITGA10, ITGAV, ITGB1, ITPR2, ITPRID2, ITSN2, JAK2, JAKMIP3, JAZF1, JHY, JKAMP, JMJD1C, JMY, JRKL, KANSL1L, KANTR, KAT2B, KATNAL1, KATNBL1, KBTBD3, KCTD3, KDM7A, KIAA0586, KIAA1328, KIAA1549L, KIAA1586, KIAA1958, KIF11, KIF14, KIF15, KIF16B, KIF18A, KIF20B, KIF21A, KIF27, KIF2A, KIF3A, KIF5B, KIN, KITLG, KIZ, KLF9, KLHL15, KLHL24, KLHL28, KLHL3, KLHL8, KLHL9, KMT2C, KMT2E, KNL1, KNTC1, KPNA5, KRAS, KRCC1, KRIT1, KRR1, KTN1, L3MBTL1, LAMB1, LANCL1, LARP1B, LARP4, LARP7, LBHD1, LCA5, LCA5L, LCORL, LGR4, LHX4, LIG4, LIN28B, LIN54, LIN7C, LIN9, LMAN1, LMBRD2, LMO7, LNPEP, LNPK, LOC122539214, LONRF3, LPP, LRBA, LRIG1, LRP12, LRP6, LRRC37A3, LRRC40, LRRC49, LRRC58, LRRC8C, LRRK2, LSM8, LTBP1, LTN1, LUC7L3, LYRM1, LYRM7, LYSMD3, LYST, LZTFL1, MAGI3, MAN1A2, MAN2A1, MANEA, MAP1B, MAP2, MAP2K6, MAP3K15, MAP3K2, MAP3K7, MAP4K3, MAP4K5, MAP7, MAPK6, MARCHF7, MAT1A, MBD5, MBIP, MBLAC2, MBNL1, MBOAT2, MBTD1, MBTPS2, MCC, MCOLN3, MCTP1, MDM4, MED12L, MED13, MED23, MED29, MEGF11, MEGF9, MEIS1, MET, METAP2, METTL14, METTL15, METTL18, MFAP3L, MFN1, MFSD6, MGAT4A, MIA2, MIB1, MICU2, MICU3, MID2, MIER1, MIER3, MIGA1, MINDY2, MINPP1, MIPOL1, MIS18BP1, MISO1, MLH3, MLLT11, MMS22L, MMUT, MOB1A, MOB1B, MON2, MOSPD2, MPDZ, MPHOSPH10, MPHOSPH9, MRE11, MRFAP1, MRFAP1L1, MSANTD4, MSH2, MSRB3, MTBP, MTERF1, MTERF2, MTERF3, MTF2, MTIF2, MTM1, MTMR11, MTREX, MTRF1, MTUS1, MTX3, MUC15, MUCL3, MXD1, MYBL1, MYC, MYCBP2, MYEF2, MYO15B, MYO5A, MYO6, MYO9A, MYSM1, N4BP2L1, N4BP2L2, NAA15, NAB1, NADK2, NAE1, NAMPT, NAP1L2, NAV3, NBEA, NBEAL1, NBN, NCAPG, NCK1, NCKAP1, NCOA2, NCOA3, NCOA7, NDC80, NDNF, NDRG1, NDUFA5, NEBL, NEDD1, NEDD4, NEK1, NEK2, NEK7, NEMF, NEU3, NEXMIF, NEXN, NF1, NFAT5, NFE2L2, NFXL1, NHLRC2, NHLRC3, NIN, NIPA1, NIPBL, NKTR, NLGN1, NLN, NMD3, NME7, NMNAT2, NMRK1, NMU, NOC3L, NOL8, NOP58, NPAT, NPHP3, NPIPB4, NR1D2, NR2C1, NRIP1, NSD3, NSL1, NSRP1, NSUN3, NSUN6, NTS, NUCB2, NUDCD1, NUDT12, NUF2, NUFIP2, NUSAP1, OBI1, ODAD1, ODF2L, ODR4, OFD1, OGA, OLFML2B, OPA1, OPTN, ORC3, ORC4, OSBPL8, OSBPL9, OSGIN2, OSTM1, OSTN, OTUD4, OTUD6B, PABPC4L, PAIP1, PAIP2, PAIP2B, PALB2, PAN3, PANK3, PAPOLA, PAQR3, PAQR5, PAQR8, PARP14, PARP8, PARPBP, PAXBP1, PBK, PCDHA13, PCDHGB6, PCF11, PCM1, PCMTD1, PCMTD2, PCNX4, PDCD10, PDCD4, PDE3B, PDE4D, PDE5A, PDGFRL, PDIK1L, PDS5A, PDS5B, PGAP1, PGBD4, PGGT1B, PGM2L1, PGM3, PHACTR2, PHC3, PHF14, PHF20L1, PHF3, PHF6, PHIP, PHTF2, PI4K2B, PIAS1, PIBF1, PIERCE2, PIGA, PIGK, PIK3C2A, PIK3C3, PIK3CA, PIK3IP1, PIKFYVE, PJA2, PKN2, PLA2G4A, PLAGL1, PLCE1, PLCL2, PLD1, PLEKHA1, PLEKHA5, PLEKHA8, PLEKHM3, PLK4, PLS1, PLS3, PLXDC1, PMS1, PNISR, PNMA2, PNN, PNPLA7, PNPLA8, PNRC2, POC1B, POC1B-GALNT4, POGLUT3, POLI, POLK, POLQ, PON2, POPDC1, POSTN, POT1, POTEF, PPAT, PPIG, PPIL4, PPIP5K2, PPM1A, PPM1B, PPM1K, PPM1L, PPP1CB, PPP1R12A, PPP2R3A, PPP2R3C, PPP4R2, PPP4R3B, PPP6R3, PPWD1, PRDM5, PRELID3B, PREPL, PRKAA1, PRKACB, PRKCI, PRKD3, PRMT9, PROS1, PRP4K, PRPF18, PRPF39, PRPF40A, PRR14L, PRRG1, PRRG4, PRSS16, PRSS23, PRTG, PSIP1, PTAR1, PTBP2, PTBP3, PTEN, PTGR2, PTPN12, PTPN13, PTPN4, PUM2, PURA, PUS10, PUS7L, PYGO1, PYROXD1, QKI, QSER1, R3HCC1L, RAB11FIP2, RAB18, RAB23, RAB28, RAB30, RAB33B, RAB3GAP1, RAB3GAP2, RAB3IP, RAB43, RAB5A, RAB8B, RABGAP1L, RABGGTB, RAD17, RAD21, RAD50, RAD51AP1, RAD54B, RAI14, RALGAPA1, RALGPS2, RANBP2, RANBP6, RAP2A, RAPGEF2, RAPGEF6, RASA1, RASA2, RASAL2, RASSF8, RAVER2, RB1, RB1CC1, RBAK, RBBP6, RBBP8, RBL1, RBM12B, RBM20, RBM25, RBM27, RBM41, RBM43, RBM7, RBPJ, RC3H1, RC3H2, RCHY1, RDX, RECK, RECQL, REL, RESF1, REST, REV3L, RFC1, RFX3, RFX7, RGPD5, RGPD6, RGS2, RHOBTB3, RHOT1, RICTOR, RIF1, RIGI, RIMKLB, RIMOC1, RIMS1, RLF, RLIM, RMDN2, RMI1, RNASE4, RNASEL, RNF11, RNF125, RNF13, RNF146, RNF19A, RNF6, RNMT, RNPC3, RO60, ROBO1, ROCK1, ROCK2, RP2, RPAP2, RPAP3, RPGR, RPS6KA3, RPS6KA5, RPS6KA6, RPS6KB1, RPS6KC1, RRM2B, RSBN1, RSF1, RSRC1, RUFY2, RUFY3, RWDD2A, S1PR3, SACM1L, SALL2, SAMD5, SAMD8, SAMTOR, SANBR, SAR1A, SASS6, SAT1, SBF2, SBNO1, SC5D, SCAF11, SCAI, SCAMP1, SCAPER, SCFD1, SCG2, SCLT1, SCML1, SCN2A, SCN8A, SCN9A, SCNN1D, SCOC, SCP2, SCRN3, SCYL2, SDC2, SDCBP, SDCCAG8, SEC24A, SEC31B, SEC62, SEC63, SECISBP2L, SEL1L, SELENOP, SEMA3A, SEMA3C, SEMA6A, SENP6, SENP7, SEPSECS, SEPTIN10, SEPTIN11, SEPTIN2, SEPTIN7, SERINC1, SESTD1, SETDB2, SETX, SF3B1, SFR1, SGCE, SGK1, SGK3, SGMS2, SGO2, SGTB, SH3BGRL, SH3BGRL2, SH3D19, SH3YL1, SHLD2, SHOC2, SHOX2, SHPRH, SIKE1, SIX4, SKAP2, SKIC3, SKIL, SLC10A7, SLC12A2, SLC25A16, SLC25A24, SLC25A36, SLC25A40, SLC25A46, SLC26A2, SLC2A12, SLC2A13, SLC30A4, SLC30A6, SLC30A9, SLC35A1, SLC35A3, SLC35A5, SLC35F5, SLC38A2, SLC38A4, SLC39A10, SLC39A8, SLC44A3, SLC46A3, SLC4A7, SLC5A3, SLC6A12, SLC6A15, SLC7A11, SLC7A2, SLF1, SLF2, SLITRK5, SLK, SLMAP, SLTM, SLU7, SMAD5, SMAD9, SMARCA1, SMARCA5, SMARCAD1, SMC2, SMC3, SMC4, SMC5, SMC6, SMCHD1, SMG1, SMIM14, SMIM30, SMURF2, SNAPC1, SNX10, SNX13, SNX14, SNX16, SNX2, SNX22, SNX4, SOCS4, SOCS5, SOCS6, SOS1, SOS2, SP100, SP3, SP4, SPACA6, SPAG1, SPAG9, SPART, SPAST, SPATA6, SPATA7, SPDL1, SPG11, SPICE1, SPOPL, SPRTN, SRBD1, SREK1, SREK1IP1, SRFBP1, SRGAP2B, SRGAP2C, SRGAP3, SRSF10, SRSF11, SSB, SSX2IP, ST8SIA6, STAG1, STAG2, STAM2, STARD4, STEAP1, STK17B, STK26, STK3, STK38L, STOX2, STRN, STRN3, STX16, STX17, STX1B, STXBP3, STXBP4, STXBP5, STYX, SUCLA2, SUCO, SUSD5, SUZ12, SYDE2, SYNE2, SYNJ1, SYNJ2BP, TAB2, TAB3, TACC1, TAF1D, TAF2, TAF9B, TANK, TAOK1, TASOR, TASOR2, TAX1BP1, TBC1D15, TBC1D19, TBC1D23, TBC1D31, TBC1D3E, TBCK, TBK1, TBL1XR1, TC2N, TCAIM, TCEAL9, TCP11L2, TDRD3, TEAD1, TENT2, TERF1, TET1, TET2, TEX15, TFPI, TGFBR1, TGFBR3, THAP2, THAP5, THAP6, THOC1, THOC2, THUMPD1, THUMPD2, TIA1, TIAM2, TLCD4, TLK1, TLR3, TLR6, TMED5, TMED7, TMEM106B, TMEM123, TMEM135, TMEM144, TMEM150C, TMEM161B, TMEM167A, TMEM168, TMEM170B, TMEM181, TMEM263, TMEM65, TMEM67, TMEM87B, TMF1, TMOD1, TMTC3, TMX3, TNIK, TNKS2, TNPO1, TOGARAM1, TOP2A, TOP2B, TOPBP1, TOPORS, TP53INP1, TPR, TRAF5, TRANK1, TRAPPC11, TRAPPC13, TRAPPC3L, TRAPPC5, TRAPPC6B, TRAPPC8, TRDMT1, TRIB2, TRIM2, TRIM23, TRIM33, TRIM34, TRIM36, TRIM38, TRIM5, TRIM52, TRIM59, TRIP11, TRIQK, TRMT10A, TRMT11, TRMT13, TRMT1L, TRPC1, TRPM7, TRPS1, TSN, TSNAX, TSPAN14, TSTD3P, TTBK2, TTC14, TTC21B, TTC3, TTC32, TTC33, TTC39B, TTK, TTLL7, TTN, TUBD1, TUG1, TUT4, TUT7, TVP23B, TWF1, TWSG1, TXNDC16, TXNDC9, TYW5, U2SURP, UACA, UBA3, UBA5, UBA6, UBE2D1, UBE2Q2, UBE2V2, UBL3, UBLCP1, UBN2, UBR1, UBR2, UBR3, UBR5, UBXN2B, UBXN4, UBXN7, UEVLD, UFL1, UFM1, UGGT2, UHRF2, ULBP1, UPF2, UPF3A, UPF3B, USF3, USO1, USP1, USP12, USP15, USP16, USP25, USP33, USP34, USP45, USP47, USP49, USP53, USP8, USP9X, USPL1, UST, UTP14C, UTRN, UVSSA, VAMP4, VAMP7, VASH2, VCAN, VCPIP1, VPS13A, VPS13B, VPS13C, VPS36, VPS50, VPS54, VRK2, VWDE, WASHC4, WBP4, WDFY1, WDFY3, WDHD1, WDR17, WDR19, WDR27, WDR35, WDR47, WDR5B, WDR89, WNK3, WRN, WSB1, WWP1, XK, XKR9, XPO1, XRN1, YES1, YIPF4, YOD1, YTHDC2, ZBED5, ZBED6, ZBED8L, ZBTB1, ZBTB10, ZBTB11, ZBTB26, ZBTB33, ZBTB37, ZBTB38, ZBTB41, ZBTB6, ZC2HC1A, ZC3H11A, ZC3H11B, ZC3H12B, ZC3H12C, ZC3H13, ZC3H15, ZC3H6, ZC3H8, ZDBF2, ZDHHC11B, ZDHHC17, ZDHHC20, ZDHHC21, ZEB1, ZEB2, ZFAND1, ZFAND4, ZFC3H1, ZFP14, ZFP28, ZFP37, ZFP62, ZFP69, ZFP69B, ZFP82, ZFX, ZFYVE16, ZGRF1, ZKSCAN1, ZKSCAN8, ZMAT3, ZMYM1, ZMYM2, ZMYM4, ZMYM5, ZMYM6, ZNF10, ZNF107, ZNF12, ZNF121, ZNF138, ZNF14, ZNF140, ZNF141, ZNF148, ZNF155, ZNF160, ZNF17, ZNF181, ZNF182, ZNF184, ZNF189, ZNF195, ZNF197, ZNF214, ZNF215, ZNF222, ZNF224, ZNF225, ZNF226, ZNF227, ZNF23, ZNF230, ZNF233, ZNF24, ZNF248, ZNF25, ZNF251, ZNF264, ZNF267, ZNF268, ZNF273, ZNF277, ZNF28, ZNF280B, ZNF280C, ZNF280D, ZNF283, ZNF284, ZNF287, ZNF292, ZNF302, ZNF331, ZNF33A, ZNF33B, ZNF347, ZNF354A, ZNF354B, ZNF354C, ZNF37A, ZNF391, ZNF395, ZNF397, ZNF415, ZNF420, ZNF429, ZNF430, ZNF431, ZNF433, ZNF449, ZNF451, ZNF461, ZNF468, ZNF470, ZNF480, ZNF483, ZNF484, ZNF507, ZNF510, ZNF518B, ZNF519, ZNF529, ZNF550, ZNF558, ZNF566, ZNF567, ZNF569, ZNF570, ZNF577, ZNF583, ZNF585A, ZNF605, ZNF606, ZNF608, ZNF611, ZNF613, ZNF614, ZNF615, ZNF616, ZNF621, ZNF624, ZNF626, ZNF638, ZNF644, ZNF652, ZNF654, ZNF655, ZNF658, ZNF667, ZNF669, ZNF670, ZNF674, ZNF675, ZNF680, ZNF681, ZNF684, ZNF700, ZNF708, ZNF709, ZNF721, ZNF724, ZNF737, ZNF75D, ZNF761, ZNF765, ZNF766, ZNF770, ZNF773, ZNF780A, ZNF780B, ZNF782, ZNF790, ZNF791, ZNF804A, ZNF805, ZNF808, ZNF81, ZNF816, ZNF823, ZNF83, ZNF836, ZNF84, ZNF845, ZNF846, ZNF85, ZNF850, ZNF852, ZNF875, ZNF891, ZNF91, ZNF92, ZNG1E, ZRANB2, ZRANB3, ZSCAN26, ZSCAN30, ZUP1, ZWILCH, ZYG11B, ZZZ3

Column: 13046_2021_2088_MOESM2_ESM.xlsx-up-regulated_gene-gene_name
Genes (1848): AASDH, AASS, ABCA5, ABCD3, ABCG1, ABHD10, ABHD18, ABRAXAS1, ACADSB, ACAP2, ACBD3, ACBD5, ACBD7, ACSL3, ACSL4, ACTR6, ACVR2A, ACVR2B, ADAM10, ADAM22, ADAM9, ADAMTS13, ADAT2, ADD2, ADD3, ADGRG6, ADGRL3, ADHFE1, AEBP2, AFF1, AFF4, AFTPH, AGA, AGAP5, AGAP9, AGGF1, AGL, AGO4, AGTPBP1, AHCTF1, AHI1, AK3, AK7, AKAP11, AKAP5, AKAP7, AKAP9, AKT3, ALCAM, ALDH1L2, ALG10B, ALG5, ALKBH8, ALMS1, ALPK1, ALX1, AMOT, ANAPC4, ANG, ANK2, ANKIB1, ANKRA2, ANKRD1, ANKRD12, ANKRD18B, ANKRD28, ANKRD29, ANKRD34B, ANKRD36, ANKRD36B, ANKRD49, ANKRD50, ANKRD6, ANKS1B, ANLN, ANP32E, ANXA1, AP1AR, AP1S2, AP3M1, AP5M1, APAF1, APC, APOL1, APOL6, APPBP2, APPL1, ARFGEF1, ARFGEF2, ARFGEF3, ARHGAP11A, ARHGAP12, ARHGAP21, ARHGAP5, ARHGEF12, ARID2, ARID4A, ARID4B, ARL13B, ARL15, ARL5A, ARL5B, ARL6, ARRDC3, ARRDC4, ASAH2, ASCC3, ASH1L, ASPH, ASPM, ATAD1, ATAD2, ATAD2B, ATAD5, ATE1, ATF2, ATF7IP, ATG2B, ATG4C, ATG5, ATL2, ATM, ATOSA, ATOSB, ATP11B, ATP11C, ATP13A3, ATP1B2, ATP2B1, ATP6V1A, ATP6V1C1, ATP7A, ATP8A1, ATR, ATRX, ATXN3, ATXN7, AXL, AZI2, B3GNT5, B4GALT6, BACH1, BAG4, BAZ1A, BAZ2B, BBIP1, BBS10, BBS12, BBS7, BBS9, BBX, BCKDHB, BCLAF1, BCLAF3, BDH2, BDP1, BEND4, BICC1, BIRC2, BIRC3, BIRC6, BIVM, BKGD, BLM, BLOC1S6, BLTP1, BLTP3B, BLZF1, BMAL2, BMERB1, BMI1, BMP2K, BMPR1A, BMPR2, BNIP2, BNIP3L, BOD1L1, BORCS7, BPTF, BRCA1, BRD10, BRIP1, BRMS1L, BROX, BRWD1, BRWD3, BTAF1, BTN3A1, BTN3A3, BTNL9, C18orf32, C18orf54, C1GALT1, C1QTNF6, C1orf115, C21orf91, C2CD5, C2orf69, C4orf33, C5, C5AR1, C5orf15, C5orf34, C9orf72, CABP1, CACNA1I, CACNA2D1, CALCRL, CALD1, CALHM5, CAMSAP2, CAND1, CAPN7, CAPRIN2, CAPZA2, CARD8, CARNMT1, CASD1, CASP10, CASP8AP2, CATSPERG, CBR4, CBX3, CC2D2A, CCAR1, CCDC112, CCDC121, CCDC138, CCDC14, CCDC150, CCDC171, CCDC18, CCDC66, CCDC77, CCDC80, CCDC82, CCDC88A, CCDC91, CCNB3, CCNC, CCNE2, CCNG1, CCNG2, CCNH, CCNL1, CCNT2, CCP110, CCPG1, CCSER2, CD274, CD2AP, CD55, CDC37L1, CDC42BPA, CDC42EP3, CDC50A, CDC5L, CDC7, CDK1, CDK17, CDS1, CEBPZ, CENPC, CENPE, CENPF, CENPK, CENPU, CEP112, CEP120, CEP128, CEP135, CEP152, CEP170, CEP192, CEP290, CEP295, CEP350, CEP44, CEP55, CEP57, CEP57L1, CEP63, CEP70, CEP83, CEP85L, CEP97, CERT1, CETN3, CFAP97, CFH, CFL2, CFLAR, CGB7, CGGBP1, CGNL1, CHD1, CHD2, CHD6, CHD9, CHIC1, CHM, CHML, CHUK, CIART, CILK1, CIP2A, CIRSR, CKAP2L, CLCN3, CLDN12, CLGN, CLIP1, CLK1, CLK4, CLMN, CLOCK, CMTR2, CNOT6L, CNTLN, CNTRL, COBLL1, COG3, COG6, COL11A1, COL4A5, COL5A1, COLEC12, COPB1, COPS2, CP, CPAP, CPD, CPEB3, CPEB4, CPLANE1, CPNE8, CREBZF, CRYBG3, CRYZ, CSAD, CSE1L, CSGALNACT2, CSNK1G3, CSPP1, CTBS, CTDSPL2, CTNNAL1, CTSK, CTSO, CUL2, CUL4B, CUL5, CWC22, CWC27, CWF19L2, CXADR, CXCL11, CYB5B, CYBRD1, CYP1B1, DAAM1, DAZAP2, DBF4, DBT, DCAF17, DCBLD2, DCLRE1A, DCLRE1C, DCP2, DCPH1, DCUN1D1, DCUN1D4, DDHD1, DDIAS, DDR2, DDX46, DDX60, DDX60L, DEK, DENND11, DENND1B, DENND2C, DENND4A, DENND4C, DENND5B, DEPDC1, DEPDC7, DGKH, DHFR2, DHX29, DHX36, DHX40, DIAPH2, DIAPH3, DICER1, DIPK1A, DIS3, DLD, DLGAP5, DLX1, DLX6, DMRTA1, DMTF1, DMXL1, DMXL2, DNA2, DNAAF4, DNAH14, DNAJB14, DNAJB4, DNAJB5, DNAJC10, DNAJC13, DNAJC21, DNAJC24, DNAJC27, DNAJC3, DNM1L, DNTTIP2, DOCK11, DOCK3, DOP1A, DPP8, DPY19L1, DPY19L3, DPY19L4, DRC9, DSE, DSG2, DSP, DST, DUSP19, DYNC2H1, DYNC2LI1, DYNLT3, DZIP1, DZIP3, ECHDC1, ECT2, EDEM3, EEA1, EEF1AKMT2, EEF1AKMT3, EEIG2, EFCAB7, EFEMP2, EHBP1, EID3, EIF2A, EIF2AK2, EIF2AK3, EIF4A2, EIF4G3, EIF5A2, EIF5B, ELK4, ELMOD2, ELOVL2, ELOVL6, ELOVL7, EMB, EMC2, EML4, EML6, ENC1, EOGT, EPB41L5, EPC2, EPHA5, EPS15, EPS8, ERAP2, ERBIN, ERCC5, ERCC6L, ERCC6L2, ERGIC2, ERI2, ERLEC1, ERO1A, ERO1B, ERV3-1, ESCO1, ESCO2, ESF1, ETAA1, ETFBKMT, ETFRF1, ETNK1, ETV1, EVI5, EXOC1, EXOC5, EXOC6, EXOC8, EXPH5, EXTL2, F2R, F3, FAM111A, FAM135A, FAM13B, FAM151B, FAM161A, FAM169A, FAM171B, FAM184A, FAM199X, FAM217B, FAM227A, FAM76B, FAM8A1, FAM91A1, FANCM, FAR1, FAS, FASTKD1, FASTKD2, FAT1, FAT4, FAXDC2, FBLN7, FBXL2, FBXL3, FBXL4, FBXL5, FBXO3, FBXO30, FBXO43, FCHO2, FEM1C, FER, FGD6, FGF2, FGFR1OP2, FHIP2A, FIBIN, FIG4, FILIP1, FKBP11, FKBP14, FKTN, FLG, FLRT2, FMNL2, FMO5, FMR1, FNBP1L, FNBP4, FNDC3A, FNIP1, FOLH1, FOXL2NB, FOXN2, FOXP2, FPGT, FRA10AC1, FRRS1, FRS2, FRYL, FSBP, FSTL1, FUNDC1, FUT8, FXR1, FXYD6, FYTTD1, FZD3, FZD6, G2E3, GAB1, GAB2, GABARAPL1, GABBR1, GABPA, GALNT1, GALNT7, GAS2L3, GASK1B, GATM, GBP2, GBP3, GCC2, GCFC2, GCNT2, GCNT4, GDPD1, GEN1, GGH, GGPS1, GHR, GIPR, GK5, GKAP1, GLCCI1, GLCE, GLS, GLT8D2, GMCL1, GMFB, GNA13, GNAI1, GNAQ, GNB4, GNG12, GNPDA2, GNPTAB, GOLGA4, GOLGA5, GOLGA6L7, GOLGA6L9, GOLGA8A, GOLGA8B, GOLGA8J, GOLGA8M, GOLGB1, GOLIM4, GOLM2, GOPC, GP1BA, GPATCH2, GPATCH2L, GPBP1, GPC3, GPC5, GPR155, GPR160, GPR180, GPSM2, GPX8, GRAMD1C, GSAP, GSKIP, GTF2A1, GULP1, GXYLT1, H2BC15, HACE1, HAT1, HAUS3, HAUS6, HBP1, HCFC2, HDX, HEATR5A, HECA, HECTD1, HECTD2, HELB, HELLS, HELQ, HELZ, HERC4, HERC5, HES7, HGF, HIF1A, HINT3, HIPK3, HIVEP1, HIVEP2, HJURP, HLA-DMA, HLA-DMB, HLTF, HMBOX1, HMGA2, HMGCS1, HMGN5, HMMR, HOOK3, HPF1, HPS3, HS2ST1, HSF2, HSP90B1, HSPA13, HSPA1A, HSPA4L, HYCC1, HYCC2, IBTK, ICA1L, ICE1, ICE2, IDI1, IFIH1, IFIT2, IFT57, IFT80, IFT81, IFT88, IFTAP, IGDCC4, IKBIP, IKZF5, IL6ST, IMPA1, IMPACT, ING3, INO80D, INTS2, INTS6, INTS6L, INTS8, INTU, IPMK, IRAK4, IREB2, ITGA10, ITGAV, ITGB1, ITPR2, ITPRID2, ITSN2, JAK2, JAKMIP3, JAZF1, JHY, JKAMP, JMJD1C, JMY, JRKL, KANSL1L, KANTR, KAT2B, KATNAL1, KATNBL1, KBTBD3, KCTD3, KDM7A, KIAA0586, KIAA1328, KIAA1549L, KIAA1586, KIAA1958, KIF11, KIF14, KIF15, KIF16B, KIF18A, KIF20B, KIF21A, KIF27, KIF2A, KIF3A, KIF5B, KIN, KITLG, KIZ, KLF9, KLHL15, KLHL24, KLHL28, KLHL3, KLHL8, KLHL9, KMT2C, KMT2E, KNL1, KNTC1, KPNA5, KRAS, KRCC1, KRIT1, KRR1, KTN1, L3MBTL1, LAMB1, LANCL1, LARP1B, LARP4, LARP7, LBHD1, LCA5, LCA5L, LCORL, LGR4, LHX4, LIG4, LIN28B, LIN54, LIN7C, LIN9, LMAN1, LMBRD2, LMO7, LNPEP, LNPK, LONRF3, LPP, LRBA, LRIG1, LRP12, LRP6, LRRC37A3, LRRC40, LRRC49, LRRC58, LRRC8C, LRRK2, LSM8, LTBP1, LTN1, LUC7L3, LYRM1, LYRM7, LYSMD3, LYST, LZTFL1, MAGI3, MAN1A2, MAN2A1, MANEA, MAP1B, MAP2, MAP2K6, MAP3K15, MAP3K2, MAP3K7, MAP4K3, MAP4K5, MAP7, MAPK6, MARCHF7, MAT1A, MATR3, MBD5, MBIP, MBLAC2, MBNL1, MBOAT2, MBTD1, MBTPS2, MCC, MCOLN3, MCTP1, MDM4, MED12L, MED13, MED23, MED29, MEGF11, MEGF9, MEIS1, MET, METAP2, METTL14, METTL15, METTL18, MFAP3L, MFN1, MFSD6, MGAT4A, MIA2, MIB1, MICU2, MICU3, MID2, MIER1, MIER3, MIGA1, MINDY2, MINPP1, MIPOL1, MIS18BP1, MISO1, MLH3, MLLT11, MMS22L, MMUT, MOB1A, MOB1B, MON2, MOSPD2, MPDZ, MPHOSPH10, MPHOSPH9, MRE11, MRFAP1, MRFAP1L1, MSANTD4, MSH2, MSRB3, MTBP, MTERF1, MTERF2, MTERF3, MTF2, MTIF2, MTM1, MTMR11, MTREX, MTRF1, MTUS1, MTX3, MUC15, MUCL3, MXD1, MYBL1, MYC, MYCBP2, MYEF2, MYO15B, MYO5A, MYO6, MYO9A, MYSM1, N4BP2L1, N4BP2L2, NAA15, NAB1, NADK2, NAE1, NAMPT, NAP1L2, NAV3, NBEA, NBEAL1, NBN, NCAPG, NCK1, NCKAP1, NCOA2, NCOA3, NCOA7, NDC80, NDNF, NDRG1, NDUFA5, NEBL, NEDD1, NEDD4, NEK1, NEK2, NEK7, NEMF, NEU3, NEXMIF, NEXN, NF1, NFAT5, NFE2L2, NFXL1, NHLRC2, NHLRC3, NIN, NIPA1, NIPBL, NKTR, NLGN1, NLN, NMD3, NME7, NMNAT2, NMRK1, NMU, NOC3L, NOL8, NOP58, NPAT, NPHP3, NPIPB4, NR1D2, NR2C1, NRIP1, NSD3, NSL1, NSRP1, NSUN3, NSUN6, NTS, NUCB2, NUDCD1, NUDT12, NUF2, NUFIP2, NUSAP1, OBI1, ODAD1, ODF2L, ODR4, OFD1, OGA, OLFML2B, OPA1, OPTN, ORC3, ORC4, OSBPL8, OSBPL9, OSGIN2, OSTM1, OSTN, OTUD4, OTUD6B, PABPC4L, PAIP1, PAIP2, PAIP2B, PALB2, PAN3, PANK3, PAPOLA, PAQR3, PAQR5, PAQR8, PARP14, PARP8, PARPBP, PAXBP1, PBK, PCDHA13, PCDHGB6, PCF11, PCM1, PCMTD1, PCMTD2, PCNX4, PDCD10, PDCD4, PDE3B, PDE4D, PDE5A, PDGFRL, PDIK1L, PDS5A, PDS5B, PGAP1, PGBD4, PGGT1B, PGM2L1, PGM3, PHACTR2, PHC3, PHF14, PHF20L1, PHF3, PHF6, PHIP, PHTF2, PI4K2B, PIAS1, PIBF1, PIERCE2, PIGA, PIGK, PIK3C2A, PIK3C3, PIK3CA, PIK3IP1, PIKFYVE, PJA2, PKN2, PLA2G4A, PLAGL1, PLCE1, PLCL2, PLD1, PLEKHA1, PLEKHA5, PLEKHA8, PLEKHM3, PLK4, PLS1, PLS3, PLXDC1, PMS1, PNISR, PNMA2, PNN, PNPLA7, PNPLA8, PNRC2, POC1B, POC1B-GALNT4, POGLUT3, POLI, POLK, POLQ, PON2, POPDC1, POSTN, POT1, POTEF, PPAT, PPIG, PPIL4, PPIP5K2, PPM1A, PPM1B, PPM1K, PPM1L, PPP1CB, PPP1R12A, PPP2R3A, PPP2R3C, PPP4R2, PPP4R3B, PPP6R3, PPWD1, PRDM5, PRELID3B, PREPL, PRKAA1, PRKACB, PRKCI, PRKD3, PRMT9, PROS1, PRP4K, PRPF18, PRPF39, PRPF40A, PRR14L, PRRG1, PRRG4, PRSS16, PRSS23, PRTG, PSIP1, PTAR1, PTBP2, PTBP3, PTEN, PTGR2, PTPN12, PTPN13, PTPN4, PUM2, PURA, PUS10, PUS7L, PYGO1, PYROXD1, QKI, QSER1, R3HCC1L, RAB11FIP2, RAB18, RAB23, RAB28, RAB30, RAB33B, RAB3GAP1, RAB3GAP2, RAB3IP, RAB43, RAB5A, RAB8B, RABGAP1L, RABGGTB, RAD17, RAD21, RAD50, RAD51AP1, RAD54B, RAI14, RALGAPA1, RALGPS2, RANBP2, RANBP6, RAP2A, RAPGEF2, RAPGEF6, RASA1, RASA2, RASAL2, RASSF8, RAVER2, RB1, RB1CC1, RBAK, RBBP6, RBBP8, RBL1, RBM12B, RBM20, RBM25, RBM27, RBM41, RBM43, RBM7, RBPJ, RC3H1, RC3H2, RCHY1, RDX, RECK, RECQL, REL, RESF1, REST, REV3L, RFC1, RFX3, RFX7, RGPD5, RGPD6, RGS2, RHOBTB3, RHOT1, RICTOR, RIF1, RIGI, RIMKLB, RIMOC1, RIMS1, RLF, RLIM, RMDN2, RMI1, RNASE4, RNASEL, RNF11, RNF125, RNF13, RNF146, RNF19A, RNF6, RNMT, RNPC3, RO60, ROBO1, ROCK1, ROCK2, RP2, RPAP2, RPAP3, RPGR, RPS6KA3, RPS6KA5, RPS6KA6, RPS6KB1, RPS6KC1, RRM2B, RSBN1, RSF1, RSRC1, RUFY2, RUFY3, RWDD2A, S1PR3, SACM1L, SALL2, SAMD5, SAMD8, SAMTOR, SANBR, SAR1A, SASS6, SAT1, SBF2, SBNO1, SC5D, SCAF11, SCAI, SCAMP1, SCAPER, SCFD1, SCG2, SCLT1, SCML1, SCN2A, SCN8A, SCN9A, SCNN1D, SCOC, SCP2, SCRN3, SCYL2, SDC2, SDCBP, SDCCAG8, SEC24A, SEC31B, SEC62, SEC63, SECISBP2L, SEL1L, SELENOP, SEMA3A, SEMA3C, SEMA6A, SENP6, SENP7, SEPSECS, SEPTIN10, SEPTIN11, SEPTIN7, SERINC1, SESTD1, SETDB2, SETX, SF3B1, SFR1, SGCE, SGK1, SGK3, SGMS2, SGO2, SGTB, SH3BGRL, SH3BGRL2, SH3D19, SH3YL1, SHLD2, SHOC2, SHOX2, SHPRH, SIKE1, SIX4, SKAP2, SKIC3, SKIL, SLC10A7, SLC12A2, SLC25A16, SLC25A24, SLC25A36, SLC25A40, SLC25A46, SLC26A2, SLC2A12, SLC2A13, SLC30A4, SLC30A6, SLC30A9, SLC35A1, SLC35A3, SLC35A5, SLC35F5, SLC38A2, SLC38A4, SLC39A10, SLC39A8, SLC44A3, SLC46A3, SLC4A7, SLC5A3, SLC6A12, SLC6A15, SLC7A11, SLC7A2, SLF1, SLF2, SLITRK5, SLK, SLMAP, SLTM, SLU7, SMAD5, SMAD9, SMARCA1, SMARCA5, SMARCAD1, SMC2, SMC3, SMC4, SMC5, SMC6, SMCHD1, SMG1, SMIM14, SMIM30, SMURF2, SNAPC1, SNX10, SNX13, SNX14, SNX16, SNX2, SNX22, SNX4, SOCS4, SOCS5, SOCS6, SOS1, SOS2, SP100, SP3, SP4, SPACA6, SPAG1, SPAG9, SPART, SPAST, SPATA6, SPATA7, SPDL1, SPG11, SPICE1, SPOPL, SPRTN, SRBD1, SREK1, SREK1IP1, SRFBP1, SRGAP2B, SRGAP2C, SRGAP3, SRSF10, SRSF11, SSB, SSX2IP, ST8SIA6, STAG1, STAG2, STAM2, STARD4, STEAP1, STK17B, STK26, STK3, STK38L, STOX2, STRN, STRN3, STX16, STX17, STX1B, STXBP3, STXBP4, STXBP5, STYX, SUCLA2, SUCO, SUSD5, SUZ12, SYDE2, SYNE2, SYNJ1, SYNJ2BP, TAB2, TAB3, TACC1, TAF1D, TAF2, TAF9B, TANK, TAOK1, TASOR, TASOR2, TAX1BP1, TBC1D15, TBC1D19, TBC1D23, TBC1D31, TBC1D3E, TBCE, TBCK, TBK1, TBL1XR1, TC2N, TCAIM, TCEAL9, TCP11L2, TDRD3, TEAD1, TENT2, TERF1, TET1, TET2, TEX15, TFPI, TGFBR1, TGFBR3, THAP2, THAP5, THAP6, THOC1, THOC2, THUMPD1, THUMPD2, TIA1, TIAM2, TLCD4, TLK1, TLR3, TLR6, TMED5, TMED7, TMEM106B, TMEM123, TMEM135, TMEM144, TMEM150C, TMEM161B, TMEM167A, TMEM168, TMEM170B, TMEM181, TMEM263, TMEM65, TMEM67, TMEM87B, TMF1, TMOD1, TMTC3, TMX3, TNIK, TNKS2, TNPO1, TOGARAM1, TOP2A, TOP2B, TOPBP1, TOPORS, TP53INP1, TPR, TRAF5, TRANK1, TRAPPC11, TRAPPC13, TRAPPC3L, TRAPPC5, TRAPPC6B, TRAPPC8, TRDMT1, TRIB2, TRIM2, TRIM23, TRIM33, TRIM34, TRIM36, TRIM38, TRIM5, TRIM52, TRIM59, TRIP11, TRIQK, TRMT10A, TRMT11, TRMT13, TRMT1L, TRPC1, TRPM7, TRPS1, TSN, TSNAX, TSPAN14, TSTD3P, TTBK2, TTC14, TTC21B, TTC3, TTC32, TTC33, TTC39B, TTK, TTLL7, TTN, TUBD1, TUG1, TUT4, TUT7, TVP23B, TWF1, TWSG1, TXNDC16, TXNDC9, TYW5, U2SURP, UACA, UBA3, UBA5, UBA6, UBE2D1, UBE2Q2, UBE2V2, UBL3, UBLCP1, UBN2, UBR1, UBR2, UBR3, UBR5, UBXN2B, UBXN4, UBXN7, UEVLD, UFL1, UFM1, UGGT2, UHRF2, ULBP1, UPF2, UPF3A, UPF3B, USF3, USO1, USP1, USP12, USP15, USP16, USP25, USP33, USP34, USP45, USP47, USP49, USP53, USP8, USP9X, USPL1, UST, UTP14C, UTRN, UVSSA, VAMP4, VAMP7, VASH2, VCAN, VCPIP1, VPS13A, VPS13B, VPS13C, VPS36, VPS50, VPS54, VRK2, VWDE, WASHC4, WBP4, WDFY1, WDFY3, WDHD1, WDR17, WDR19, WDR27, WDR35, WDR47, WDR5B, WDR89, WNK3, WRN, WSB1, WWP1, XK, XKR9, XPO1, XRN1, YES1, YIPF4, YOD1, YTHDC2, ZBED5, ZBED6, ZBED8L, ZBTB1, ZBTB10, ZBTB11, ZBTB26, ZBTB33, ZBTB37, ZBTB38, ZBTB41, ZBTB6, ZC2HC1A, ZC3H11A, ZC3H11B, ZC3H12B, ZC3H12C, ZC3H13, ZC3H15, ZC3H6, ZC3H8, ZDBF2, ZDHHC11B, ZDHHC17, ZDHHC20, ZDHHC21, ZEB1, ZEB2, ZFAND1, ZFAND4, ZFC3H1, ZFP14, ZFP28, ZFP37, ZFP62, ZFP69, ZFP69B, ZFP82, ZFX, ZFYVE16, ZGRF1, ZKSCAN1, ZKSCAN8, ZMAT3, ZMYM1, ZMYM2, ZMYM4, ZMYM5, ZMYM6, ZNF10, ZNF107, ZNF117, ZNF12, ZNF121, ZNF138, ZNF14, ZNF140, ZNF141, ZNF148, ZNF155, ZNF160, ZNF17, ZNF181, ZNF182, ZNF184, ZNF189, ZNF195, ZNF197, ZNF214, ZNF215, ZNF222, ZNF224, ZNF225, ZNF226, ZNF227, ZNF23, ZNF230, ZNF233, ZNF24, ZNF248, ZNF25, ZNF251, ZNF264, ZNF267, ZNF268, ZNF273, ZNF277, ZNF28, ZNF280B, ZNF280C, ZNF280D, ZNF283, ZNF284, ZNF287, ZNF292, ZNF302, ZNF331, ZNF33A, ZNF33B, ZNF347, ZNF354A, ZNF354B, ZNF354C, ZNF37A, ZNF391, ZNF395, ZNF397, ZNF415, ZNF420, ZNF429, ZNF430, ZNF431, ZNF433, ZNF449, ZNF451, ZNF461, ZNF468, ZNF470, ZNF480, ZNF483, ZNF484, ZNF507, ZNF510, ZNF518B, ZNF519, ZNF529, ZNF550, ZNF558, ZNF566, ZNF567, ZNF569, ZNF570, ZNF577, ZNF583, ZNF585A, ZNF605, ZNF606, ZNF608, ZNF611, ZNF613, ZNF614, ZNF615, ZNF616, ZNF621, ZNF624, ZNF626, ZNF638, ZNF644, ZNF652, ZNF654, ZNF655, ZNF658, ZNF667, ZNF669, ZNF670, ZNF674, ZNF675, ZNF680, ZNF681, ZNF684, ZNF700, ZNF708, ZNF709, ZNF721, ZNF724, ZNF75D, ZNF761, ZNF765, ZNF766, ZNF770, ZNF773, ZNF780A, ZNF780B, ZNF782, ZNF790, ZNF791, ZNF804A, ZNF805, ZNF808, ZNF81, ZNF816, ZNF823, ZNF83, ZNF836, ZNF84, ZNF845, ZNF846, ZNF85, ZNF850, ZNF852, ZNF875, ZNF891, ZNF91, ZNF92, ZNG1E, ZRANB2, ZRANB3, ZSCAN26, ZSCAN30, ZUP1, ZWILCH, ZYG11B
